Gene lists read by software from the paper's tables and supplementary files (Rummagene). Names were converted to human gene symbols, whatever the organism studied; row order is not kept.

Genes (201): GFPT2, DACH1, BRIP1, ZNF419, RRAGB, CDCA7L, TTL, WDR76, FAM110B, SGO2, BRCC3, SST, PCLO, SASH1, CEP170, C17orf75, IGFBP7, HOXB4, SH3D19, THY1, ZNF222, NBL1, KRABD3, CAPS, HSPA6, COL6A2, AGA, GPR85, KCTD18, EEFSEC, CIMAP3, NEK5, HLA-DRB1, CDK5, TOE1, MAOB, GLRX3, SH2D4A, RSAD2, TANGO2, C11orf96, COL1A1, DCN, MRPL1, CD74, GLIS3, IFITM2, STK32C, GOLGA6L10, TMLHE, OVGP1, FN1, GABRG3, YJU2, ABCG1, H2BC11, LTF, FOXQ1, PDK4, HLA-DQA1, CD22, ABCA8, KLK6, UQCRHL, ZNF718, CRISP3, SPART, USP51, SORBS2, TPPP3, COL1A2, TFAP4, ISG15, IKZF2, VIM, LPAR1, MMP7, SLC25A26, TIMP1, CFAP276, HSPA1B, ACTA2, PRRX2, ALDH1A3, CNKSR3, NAMPT, TRIM59, UBB, TTI2, LIAS, NAP1L5, TBC1D9, FJX1, SFXN4, CDC42EP1, COL4A2, MIF4GD, STC1, C11orf71, BLTP3A, LRRC3B, NNMT, CEACAM1, PDE4D, MTMR3, GPKOW, PCYOX1L, ATM, TM9SF1, EEF1AKMT3, CYP1B1, MRPS28, ZNF681, MET, NXF3, NUP43, SHQ1, GGA3, CAMK2B, GPR162, SLC12A6, GPM6A, KLF7, STEAP4, MBOAT2, MYH11, MADD, TMEM116, CFAP210, PDE1A, LRRC37A3, GSTZ1, ACADVL, TNFAIP2, KIF9, HTR3A, PRG4, KCNJ3, PTX3, ANKRD45, FBXL4, CCDC121, ZNF462, PLA2G2A, OTULINL, SOD2, METTL18, CLU, COL3A1, SLC34A2, LRRC4C, SLPI, SRGN, SERPING1, ZNF526, TOX2, COL5A1, FCHSD1, FAM90A1, CCND2, COBL, ACKR2, RARRES1, SPC24, CLDN1, OLFM3, IGFBP4, DDIAS, STC2, IL32, KRTCAP2, S1PR3, SERPINE1, ZBTB45, ZNF490, SMIM14, DMRTA1, RIOK2, MMP2, PAEP, GPCPD1, RRAD, RFXAP, EOLA2, ZNF93, FAM3B, CRTC2, ACTA1, ANKEF1, MBP, C3, C1S, VCAM1, CXCL8, KIF20B, POLH, GDF15, HLA-DRA, PIP4P2, P3H1, PTGER4
Column: CTM2-11-e500-s003.xlsx-Supplementary_Table_S5___pseudo-Gene
Caption: profiles during the malignant evolution of tumor cells (Figure 4C, G; Tables S4 and **S5**)  Table S5  Click here for additional data file

Paper: PMC8335963
